Paper: PMC5392274
Gene lists read by software from the paper's tables and supplementary files (Rummagene). Names were converted to human gene symbols, whatever the organism studied; row order is not kept.

Column: oncotarget-08-17628-s002.docx-2-Unnamed_0
Caption: whereas missense substitutions c.499C>T and c.473T>C were found in VHL-1 and VHL-6 cells, respectively (**Supplemental Table 2**)
Genes (24): AEN AKT2 CAT CCNA2 CCNB1 CDKN1A CDKN2A CPM FLNA GDF11 HIPK2 ICAM1 IGFBP4 IL32 PCK2 PDGFB PDK1 PIDD1 PML SUCLG1 TGFB1 THBS1 TSC2 VAV3

Column: oncotarget-08-17628-s002.docx-3-Gene
Caption: whereas missense substitutions c.499C>T and c.473T>C were found in VHL-1 and VHL-6 cells, respectively (**Supplemental Table 2**)
Genes (21): AEN AKT2 AQP1 CDKN1A CDKN2A CRYAB ERBB4 FLNA GDF11 ICAM1 IGFBP4 IL32 PCK2 PDGFB PIDD1 PML SERPINE1 TGFB1 THBS2 TSC2 WT1

Column: oncotarget-08-17628.nxml--a3
Caption: Unlike VHL-single hit cells, only 6**2**  Gene Ontology (GO) categories (biological processes) enriched for both up and down-regulated genes in one-hit TSC1/2 cellsLIPGERBB4CAT,CCNA2,CCNG2,CDK1CCNA2VAV3UBR5UBR5,MED14PARM1ERBB4,CATMGAT4A,ST8SIA4,CHST9CDKN2A,CRYAB,SERPINE1SERPINE1ICAM1ICAM1,VCAM1CDKN2A,ICAM1,VCAM1CDKN2AWT1CDH2CRYAB,SERPINE1
Genes (11): CCNA2 CDH2 CDKN2A ERBB4 ICAM1 LIPG PARM1 SERPINE1 UBR5 VAV3 WT1
